Paper: PMC10527196
Gene lists read by software from the paper's tables and supplementary files (Rummagene). Names were converted to human gene symbols, whatever the organism studied; row order is not kept.

Column: v319.xml-TABLE_2-Gene_ID
Genes (28): ANGPT1, ANGPT2, CCL14, CCL2, CCR10, CXCL1, CXCL10, CXCL2, CXCL8, CXCR2, FLT1, ICAM1, ICAM2, IL6, LHX1, LHX2, NOS1, NOS3, PECAM1, RGS4, TIE1, TLR4, TXN, VEGFA, VWF, XDH, ZEB1, ZEB2

Column: v319.xml-TABLE_3-Gene_ID
Genes (28): AREG, CCL14, CCL2, CSF2, CSF3, CXCL10, CXCL2, CXCL8, CXCR2, FN1, GJA1, GJB2, GJB6, ICAM1, ICAM2, IL6, ITGA5, ITGAV, KRT16, KRT17, KRT5, KRT6A, KRT6B, KRT6C, TGFA, TGFB2, TLR4, WEE1
